Paper: PMC11220260
Source: Rummagene, which extracts columns of genes from supplementary tables. Genes are given as human symbols even where the study used another organism, and not in the table's order.

Column: Table_1.DOCX-3-Gene_name
Genes (19): VLDLR, SOD2, HMOX1, SREBF1, SCD, HSD3B1, MTTP, APOB, FSHR, HSD17B1, SOD1, GPX1, CYP19A1, ESR2, LHCGR, CYP17A1, FAS, CYP11A1, ESR1
